Paper: PMC7994381
Source: Rummagene, which extracts columns of genes from supplementary tables. Genes are given as human symbols even where the study used another organism, and not in the table's order.

Column: 41467_2021_22143_MOESM5_ESM.xlsx-correlation_cn_exprs_dosage_17q-gene_id
Caption: To identify molecular vulnerabilities in the context of 17q**2**  Supplementary Data 2
Genes (233): AANAT ACBD4 ACOX1 ADAM11 ALYREF ANAPC11 ANKRD40 APPBP2 ARHGDIA ARL4D ARMC7 ASPSCR1 ATP6V0A1 ATXN7L3 AXIN2 BECN1 BPTF C17orf58 CANT1 CASC3 CASKIN2 CBX1 CBX4 CCDC137 CCDC43 CCDC47 CCR10 CDC27 CDC42EP4 CENPX CEP131 CEP95 CFAP97D1 CNP COASY COG1 COIL CRHR1 CSNK1D CYBC1 DBF4B DCAF7 DCAKD DDX42 DDX5 DGKE DHX40 DHX8 DNAH17 DNAI2 DUS1L DUSP3 EFTUD2 EIF4A3 EME1 ENDOV ENGASE ERN1 EXOC7 FAM117A FAM171A2 FBF1 FMNL1 FN3KRP FOXJ1 FOXK2 GAA GALK1 GALR2 GDPD1 GFAP GGA3 GNA13 GOSR2 GPATCH8 GPS1 GRB2 GRIN2C H3-3B HEATR6 HELZ HEXIM1 HEXIM2 HGS HROB HSD17B1 INTS2 ITGA2B JMJD6 KANSL1 KAT2A KAT7 KCNH4 KCTD2 KLHL10 KPNA2 KPNB1 KRT10 KRT222 KRTAP16-1 KRTAP17-1 LIMD2 LRRC45 LRRC46 LRRC59 LSM12 MAFG MAP3K14 MAP3K3 MARCHF10 MED13 MED24 METTL23 METTL2A MIF4GD MKS1 MLX MPP2 MPP3 MRPL10 MRPL38 MRPL58 MRPS7 MSL1 MTMR4 MTNAP1 MYADML2 MYCBPAP NAGLU NARF NAT9 NBR1 NKIRAS2 NMT1 NOL11 NPEPPS NPLOC4 NSF NT5C3B NUP85 ODAD4 OGFOD3 OSBPL7 OTOP2 P4HB PGS1 PLEKHH3 PLEKHM1 PNPO PPM1D PPM1E PPP1R27 PPP1R9B PRPSAP1 PRR11 PSMC3IP PSMC5 PSMD12 PSMD3 PSME3 PTGES3L-AARSD1 QRICH2 RAB5C RAD51C RAPGEFL1 RARA RECQL5 RETREG3 RFNG RNF157 RNFT1 RPRML RPS6KB1 RPTOR RUNDC1 RUNDC3A SAMD14 SAP30BP SEC14L1 SEPTIN9 SIRT7 SKA2 SLC25A19 SLC25A39 SLC35B1 SLC38A10 SLC38A12 SLC39A11 SMARCE1 SMG8 SMURF2 SNF8 SNX11 SP2 SPAG9 SPOP SRP68 SRSF2 SSTR2 STAT3 STAT5B SUPT4H1 TACO1 TANC2 TEPSIN TEX14 THRA TK1 TLK2 TMEM94 TMUB2 TNRC6C TNS4 TRIM37 TSEN54 TTLL6 TUBG1 TUBG2 UBALD2 UBE2O UBE2Z UNK USH1G USP32 USP36 UTP18 VCF1 VEZF1 VPS25 WDR45B WIPF2 ZACN ZNF652

Column: 41467_2021_22143_MOESM5_ESM.xlsx-correlation_cn_exprs_dosage_17q-gene_name
Caption: To identify molecular vulnerabilities in the context of 17q**2**  Supplementary Data 2
Genes (231): AANAT AARSD1 ACBD4 ACOX1 ADAM11 ALYREF ANAPC11 ANKRD40 APPBP2 ARHGDIA ARL4D ARMC7 ASPSCR1 ATP6V0A1 ATXN7L3 AXIN2 BECN1 BPTF C17orf58 CANT1 CASC3 CASKIN2 CBX1 CBX4 CCDC137 CCDC43 CCDC47 CCR10 CDC27 CDC42EP4 CEP95 CFAP97D1 CNP COASY COG1 COIL CRHR1 CSNK1D CYBC1 DBF4B DCAF7 DCAKD DDX42 DDX5 DGKE DHX40 DHX8 DNAH17 DNAI2 DUS1L DUSP3 DYNLL2 EFTUD2 EIF4A3 EME1 ENDOV ENGASE ERN1 EXOC7 FAM117A FAM171A2 FBF1 FMNL1 FN3KRP FOXJ1 FOXK2 GAA GALK1 GALR2 GDPD1 GFAP GGA3 GNA13 GOSR2 GPATCH8 GPS1 GRB2 GRIN2C H3-3B HEATR6 HELZ HEXIM1 HEXIM2 HGS HROB HSD17B1 INTS2 ITGA2B JMJD6 KANSL1 KAT2A KAT7 KCNH4 KCTD2 KLHL10 KPNA2 KPNB1 KRT10 KRT222 KRTAP16-1 KRTAP17-1 LIMD2 LRRC45 LRRC46 LRRC59 LSM12 MAFG MAP3K14 MAP3K3 MED13 MED24 METTL23 METTL2A MIF4GD MKS1 MLX MPP2 MPP3 MRPL10 MRPL38 MRPL58 MRPS7 MSL1 MTMR4 MTNAP1 MYADML2 MYCBPAP NAGLU NARF NAT9 NBR1 NKIRAS2 NMT1 NOL11 NPEPPS NPLOC4 NSF NT5C3B NUP85 OGFOD3 OSBPL7 OTOP2 P4HB PGS1 PLEKHH3 PLEKHM1 PNPO PPM1D PPM1E PPP1R27 PPP1R9B PRPSAP1 PRR11 PSMC3IP PSMC5 PSMD12 PSMD3 PSME3 QRICH2 RAB5C RAD51C RAPGEFL1 RARA RECQL5 RETREG3 RFNG RNF157 RNFT1 RPRML RPS6KB1 RPTOR RUNDC1 RUNDC3A SAMD14 SAP30BP SEC14L1 SEPTIN4 SIRT7 SKA2 SLC25A19 SLC25A39 SLC35B1 SLC38A10 SLC38A12 SLC39A11 SMARCE1 SMG8 SMURF2 SNF8 SNX11 SP2 SPAG9 SPOP SRP68 SRSF2 SSTR2 STAT3 STAT5B STRADA SUPT4H1 TACO1 TANC2 TEPSIN TEX14 THRA TK1 TLK2 TMEM94 TMUB2 TNRC6C TNS4 TRIM37 TSEN54 TTLL6 TUBG1 TUBG2 UBALD2 UBE2O UBE2Z UNK USH1G USP32 USP36 UTP18 VCF1 VEZF1 VPS25 WDR45B WIPF2 ZACN ZNF652

Column: 41467_2021_22143_MOESM4_ESM.xlsx-DESEQ2_17q21ter_gain_vs_diploid-gene_id
Caption: To identify molecular vulnerabilities in the context of **1**  Supplementary Data 1
Genes (157): ACBD4 ADAM11 AKAP1 ALYREF ANAPC11 ANKRD40CL ARL4D ARMC7 ASB16 AXIN2 BIRC5 BRCA1 BRIP1 C1QL1 C1QTNF1 CACNA1G CANT1 CBX1 CBX2 CBX4 CCDC137 CCDC182 CCDC47 CCR10 CDC42EP4 CDC6 CEP131 COG1 CPSF4L CYBC1 DBF4B DGKE DLX4 DNAI2 EIF4A3 EME1 ENGASE EPX ERN1 FAM117A FBF1 FDXR FMNL1 FOXJ1 FOXK2 GALK1 GALR2 GFAP GGA3 GPR142 GRIN2C H3-3B HAP1 HGS HOXB2 HROB HSD17B1 INTS2 ITGA2B JMJD6 KAT7 KCNH4 KCNH6 KIF18B KPNB1 KRT15 KRT16 KRT19 KRTAP17-1 KRTAP4-1 KRTAP4-2 KRTAP4-3 LPO LRRC37A LRRC45 LRRC46 LRRC59 MAFG MARCHF10 MED13 MEIOC METTL2A MIF4GD MKS1 MPP2 MPP3 MRPL10 MRPS7 MTMR4 MTNAP1 MYADML2 MYCBPAP NHERF1 NOTUM NPLOC4 NSF NUP85 OSBPL7 OTOP2 OTOP3 PGS1 PLCD3 PLEKHM1 PPM1D PPP1R27 PRCD PRR11 PRR29 PSMC3IP PVALEF QRICH2 RAD51C RECQL5 RNF157 RNF43 RPRML RPTOR RUNDC1 SDK2 SIRT7 SKA2 SLC16A3 SLC25A19 SLC38A12 SLC39A11 SMG8 SNF8 SPATA32 SPPL2C SRP68 SSTR2 STAT5A TACO1 TBX2 TBX21 TEPSIN TEX14 TEX19 TK1 TNRC6C TNS4 TOP2A TRIM65 TSEN54 TSPOAP1 TTLL6 TUBG1 TUBG2 UBE2O UNC13D UNK USH1G VCF1 WNT3 ZACN ZNF385C ZNF652

Column: 41467_2021_22143_MOESM4_ESM.xlsx-DESEQ2_17q21ter_gain_vs_diploid-gene_short_name
Caption: To identify molecular vulnerabilities in the context of **1**  Supplementary Data 1
Genes (155): ACBD4 ADAM11 AKAP1 ALYREF ANAPC11 ANKRD40CL ARL4D ARMC7 ASB16 AXIN2 BIRC5 BRCA1 BRIP1 C1QL1 C1QTNF1 CACNA1G CANT1 CBX1 CBX2 CBX4 CCDC137 CCDC47 CCR10 CDC42EP4 CDC6 COG1 CPSF4L CYBC1 DBF4B DGKE DLX4 DNAI2 EIF4A3 EME1 ENGASE EPX ERN1 FAM117A FBF1 FDXR FMNL1 FOXJ1 FOXK2 GALK1 GALR2 GFAP GGA3 GPR142 GRIN2C H3-3B HAP1 HGS HOXB2 HROB HSD17B1 HSPB9 INTS2 ITGA2B JMJD6 KAT7 KCNH4 KCNH6 KIF18B KPNB1 KRT15 KRT16 KRT19 KRTAP17-1 KRTAP4-1 KRTAP4-2 KRTAP4-3 LPO LRRC37A LRRC45 LRRC46 LRRC59 MAFG MED13 MEIOC METTL2A MIF4GD MKS1 MPP2 MPP3 MRPL10 MRPS7 MTMR4 MTNAP1 MYADML2 MYCBPAP NHERF1 NOTUM NPLOC4 NSF NUP85 OSBPL7 OTOP2 OTOP3 PGS1 PLCD3 PLEKHM1 PPM1D PPP1R27 PRCD PRR11 PRR29 PSMC3IP PVALEF QRICH2 RAD51C RECQL5 RNF157 RNF43 RPRML RPTOR RUNDC1 SDK2 SEPTIN4 SIRT7 SKA2 SLC16A3 SLC25A19 SLC38A12 SLC39A11 SMG8 SNF8 SPATA32 SRP68 SSTR2 STAT5A TACO1 TBX2 TBX21 TEPSIN TEX14 TEX19 TK1 TNRC6C TNS4 TOP2A TRIM65 TSEN54 TSPOAP1 TTLL6 TUBG1 TUBG2 UBE2O UNC13D UNK USH1G VCF1 WNT3 ZACN ZNF385C ZNF652

Column: 41467_2021_22143_MOESM7_ESM.xlsx-Figure_1-Unnamed_23
Genes (612): AANAT ABCA10 ABCA5 ABCA6 ABCA8 ABCA9 ABCC3 ABI3 ACBD4 ACE ACLY ACOX1 ACSF2 ACTG1 ADAM11 AFMID AKAP1 ALYREF AMZ2 ANAPC11 ANKFN1 ANKRD40 ANKRD40CL AOC2 AOC3 APOH APPBP2 ARHGAP27 ARHGDIA ARL16 ARL17A ARL17B ARL4D ARMC7 ARSG ASB16 ASPSCR1 ATP5MC1 ATP5PD ATP6V0A1 ATXN7L3 AXIN2 B4GALNT2 BAIAP2 BCAS3 BECN1 BIRC5 BPTF BRCA1 BRIP1 BTBD17 C17orf58 C17orf67 C1QL1 C1QTNF1 CA10 CA4 CACNA1G CACNG1 CACNG4 CACNG5 CALCOCO2 CANT1 CARD14 CASC3 CASKIN2 CAVIN1 CBX1 CBX2 CBX4 CBX8 CCDC137 CCDC182 CCDC200 CCDC40 CCDC43 CCDC47 CCDC57 CCR10 CCR7 CD300A CD300C CD300E CD300LB CD300LD CD300LF CD300LG CD7 CD79B CDC27 CDC42EP4 CDC6 CDK3 CDK5RAP3 CDR2L CENPX CEP112 CEP131 CEP295NL CEP95 CFAP97D1 CHAD CHCT1 CHMP6 CLTC CNP CNTD1 CNTNAP1 COA3 COASY COG1 COIL COL1A1 COPZ2 COX11 CPSF4L CRHR1 CSF3 CSH1 CSH2 CSHL1 CSNK1D CUEDC1 CYB561 CYBC1 CYGB CYTH1 DBF4B DCAF7 DCAKD DCXR DDX42 DDX5 DGKE DHX40 DHX58 DHX8 DLX3 DLX4 DNAAF19 DNAH17 DNAI2 DNAJC7 DUS1L DUSP3 EFCAB13 EFCAB3 EFTUD2 EIF1 EIF4A3 EME1 ENDOV ENGASE ENPP7 EPN3 EPX ERLN ERN1 ETV4 EVPL EXOC7 EZH1 FAAP100 FADS6 FAM117A FAM171A2 FAM187A FAM20A FASN FBF1 FDXR FKBP10 FMNL1 FN3K FN3KRP FOXJ1 FOXK2 FSCN2 FTSJ3 FZD2 G6PC1 G6PC3 GAA GALK1 GALR2 GAST GCGR GDPD1 GFAP GGA3 GH1 GH2 GHDC GIP GJC1 GJD3 GNA13 GNGT2 GOSR2 GPATCH8 GPR142 GPRC5C GPS1 GRB2 GRIN2C GRN GSDMA H3-3B HAP1 HCRT HDAC5 HEATR6 HELZ HEXD HEXIM1 HEXIM2 HGS HID1 HIGD1B HLF HOXB1 HOXB13 HOXB2 HOXB3 HOXB4 HOXB5 HOXB6 HOXB7 HOXB8 HOXB9 HROB HSD17B1 HSF5 ICAM2 IFI35 IGF2BP1 IGFBP4 IL40 INTS2 ITGA2B ITGA3 ITGB3 ITGB4 JMJD6 JPT1 JUP KANSL1 KAT2A KAT7 KCNH4 KCNH6 KCNJ16 KCNJ2 KCTD2 KIF18B KIF19 KIF2B KLHL10 KLHL11 KPNA2 KPNB1 KRT10 KRT12 KRT13 KRT14 KRT15 KRT16 KRT17 KRT19 KRT20 KRT222 KRT23 KRT24 KRT25 KRT26 KRT27 KRT28 KRT31 KRT32 KRT33A KRT33B KRT34 KRT35 KRT36 KRT37 KRT38 KRT39 KRT40 KRT9 KRTAP1-1 KRTAP1-3 KRTAP1-4 KRTAP1-5 KRTAP16-1 KRTAP17-1 KRTAP2-1 KRTAP2-2 KRTAP2-3 KRTAP2-4 KRTAP29-1 KRTAP3-1 KRTAP3-2 KRTAP3-3 KRTAP4-1 KRTAP4-11 KRTAP4-12 KRTAP4-16 KRTAP4-2 KRTAP4-3 KRTAP4-4 KRTAP4-5 KRTAP4-6 KRTAP4-7 KRTAP4-8 KRTAP4-9 KRTAP9-1 KRTAP9-2 KRTAP9-3 KRTAP9-4 KRTAP9-6 KRTAP9-7 KRTAP9-8 KRTAP9-9 LGALS3BP LIMD2 LLGL2 LMTK1 LPO LRRC37A LRRC37A2 LRRC37A3 LRRC45 LRRC46 LRRC59 LSM12 LUC7L3 MAFG MAP2K6 MAP3K14 MAP3K3 MAPT MARCHF10 MBTD1 MCRIP1 MED13 MED24 MEIOC MEOX1 METRNL METTL23 METTL2A MFSD11 MGAT5B MIF4GD MKS1 MLX MMD MPO MPP2 MPP3 MRC2 MRPL10 MRPL27 MRPL38 MRPL58 MRPS23 MRPS7 MSI2 MSL1 MTMR4 MTNAP1 MXRA7 MYADML2 MYCBPAP MYL4 NACA2 NAGLU NAGS NARF NAT9 NBR1 NDUFAF8 NFE2L1 NGFR NHERF1 NKIRAS2 NME1 NME1-NME2 NME2 NMT1 NOG NOL11 NOTUM NPB NPEPPS NPLOC4 NPTX1 NR1D1 NSF NT5C NT5C3B NUP85 NXPH3 ODAD4 OGFOD3 OR4D1 OR4D2 OSBPL7 OTOP2 OTOP3 OXLD1 P3H4 P4HB PCTP PCYT2 PDE6G PDK2 PGS1 PHB1 PHOSPHO1 PITPNC1 PLCD3 PLEKHH3 PLEKHM1 PNPO POLG2 PPM1D PPM1E PPP1R27 PPP1R9B PPY PRAC1 PRAC2 PRCD PRKAR1A PRKCA PRPSAP1 PRR11 PRR15L PRR29 PSMC3IP PSMC5 PSMD12 PSMD3 PSME3 PTGES3L-AARSD1 PTRH2 PVALEF PYCR1 PYY QRICH2 QTGAL RAB37 RAB40B RAB5C RAC3 RAD51C RAMP2 RAPGEFL1 RARA RBFOX3 RECQL5 RETREG3 RFNG RGS9 RHBDF2 RND2 RNF157 RNF213 RNF43 RNFT1 RPL27 RPL38 RPRML RPS6KB1 RPTOR RSAD1 RUNDC1 RUNDC3A SAMD14 SAP30BP SCN4A SCPEP1 SCRN2 SDK2 SEC14L1 SECTM1 SEPTIN4 SEPTIN9 SGCA SGSH SIRT7 SKA2 SKAP1 SLC16A3 SLC16A5 SLC16A6 SLC25A10 SLC25A19 SLC25A39 SLC26A11 SLC35B1 SLC38A10 SLC38A12 SLC39A11 SLC4A1 SMARCD2 SMARCE1 SMG8 SMIM5 SMURF2 SNF8 SNX11 SOCS3 SOST SOX9 SP2 SP6 SPAG9 SPATA20 SPATA32 SPHK1 SPOP SPPL2C SRP68 SRSF1 SRSF2 SSTR2 ST6GALNAC1 ST6GALNAC2 STAT3 STAT5A STAT5B STH STXBP4 SUMO2 SUPT4H1 SYNGR2 TAC4 TACO1 TANC2 TBC1D16 TBCD TBKBP1 TBX2 TBX21 TBX4 TEN1 TEPSIN TEX14 TEX19 TEX2 THRA TIMP2 TK1 TLK2 TMC6 TMC8 TMEM100 TMEM101 TMEM106A TMEM235 TMEM92 TMEM94 TMUB2 TNRC6C TNS4 TOB1 TOM1L1 TOP2A TRIM25 TRIM37 TRIM47 TRIM65 TSEN54 TSPAN10 TSPOAP1 TTLL6 TTYH2 TUBD1 TUBG1 TUBG2 UBALD2 UBE2O UBE2Z UBTF UNC13D UNK USH1G USP32 USP36 UTP18 UTS2R VAT1 VCF1 VEZF1 VMP1 VPS25 WBP2 WDR45B WFIKKN2 WIPF2 WIPI1 WNK4 WNT3 WNT9B XYLT2 YPEL2 ZACN ZNF385C ZNF652 ZNF750

Column: 41467_2021_22143_MOESM7_ESM.xlsx-Figure_1-Unnamed_24
Genes (607): AANAT AARSD1 ABCA10 ABCA5 ABCA6 ABCA8 ABCA9 ABCC3 ABI3 ACBD4 ACE ACLY ACOX1 ACSF2 ACTG1 ADAM11 AFMID AKAP1 ALYREF AMZ2 ANAPC11 ANKFN1 ANKRD40 ANKRD40CL AOC2 AOC3 APOH APPBP2 ARHGAP27 ARHGDIA ARL16 ARL17A ARL17B ARL4D ARMC7 ARSG ASB16 ASPSCR1 ATP5MC1 ATP5PD ATP6V0A1 ATXN7L3 AXIN2 B4GALNT2 BAHCC1 BAIAP2 BCAS3 BECN1 BIRC5 BPTF BRCA1 BRIP1 BTBD17 C17orf58 C17orf67 C1QL1 C1QTNF1 CA10 CA4 CACNA1G CACNG1 CACNG4 CACNG5 CALCOCO2 CANT1 CARD14 CASC3 CASKIN2 CAVIN1 CBX1 CBX2 CBX4 CBX8 CCDC137 CCDC40 CCDC43 CCDC47 CCDC57 CCR10 CCR7 CD300A CD300C CD300E CD300LB CD300LD CD300LF CD300LG CD7 CD79B CDC27 CDC42EP4 CDC6 CDK3 CDK5RAP3 CDR2L CEP112 CEP95 CFAP97D1 CHAD CHCT1 CHMP6 CLTC CNP CNTD1 CNTNAP1 COA3 COASY COG1 COIL COL1A1 COPZ2 COX11 CPSF4L CRHR1 CSF3 CSH1 CSH2 CSHL1 CSNK1D CUEDC1 CYB561 CYBC1 CYGB CYTH1 DBF4B DCAF7 DCAKD DCXR DDX42 DDX5 DGKE DHX40 DHX58 DHX8 DLX3 DLX4 DNAAF19 DNAH17 DNAI2 DNAJC7 DUS1L DUSP3 DYNLL2 EFCAB13 EFCAB3 EFTUD2 EIF1 EIF4A3 EME1 ENDOV ENGASE ENPP7 EPN3 EPX ERLN ERN1 ETV4 EVPL EXOC7 EZH1 FAAP100 FADS6 FAM117A FAM171A2 FAM187A FAM20A FASN FBF1 FDXR FKBP10 FMNL1 FN3K FN3KRP FOXJ1 FOXK2 FSCN2 FTSJ3 FZD2 G6PC1 G6PC3 GAA GALK1 GALR2 GAST GCGR GDPD1 GFAP GGA3 GH1 GH2 GHDC GIP GJC1 GJD3 GNA13 GNGT2 GOSR2 GPATCH8 GPR142 GPRC5C GPS1 GRB2 GRIN2C GRN GSDMA H3-3B HAP1 HCRT HDAC5 HEATR6 HELZ HEXD HEXIM1 HEXIM2 HGS HID1 HIGD1B HLF HOXB1 HOXB13 HOXB2 HOXB3 HOXB4 HOXB5 HOXB6 HOXB7 HOXB8 HOXB9 HROB HSD17B1 HSF5 HSPB9 ICAM2 IFI35 IGF2BP1 IGFBP4 IL40 INTS2 ITGA2B ITGA3 ITGB3 ITGB4 JMJD6 JPT1 JUP KANSL1 KAT2A KAT7 KCNH4 KCNH6 KCNJ16 KCNJ2 KCTD2 KIF18B KIF19 KIF2B KLHL10 KLHL11 KPNA2 KPNB1 KRT10 KRT12 KRT13 KRT14 KRT15 KRT16 KRT17 KRT19 KRT20 KRT222 KRT23 KRT24 KRT25 KRT26 KRT27 KRT28 KRT31 KRT32 KRT33A KRT33B KRT34 KRT35 KRT36 KRT37 KRT38 KRT39 KRT40 KRT9 KRTAP1-1 KRTAP1-3 KRTAP1-4 KRTAP1-5 KRTAP16-1 KRTAP17-1 KRTAP2-1 KRTAP2-2 KRTAP2-3 KRTAP2-4 KRTAP29-1 KRTAP3-1 KRTAP3-2 KRTAP3-3 KRTAP4-1 KRTAP4-11 KRTAP4-12 KRTAP4-2 KRTAP4-3 KRTAP4-4 KRTAP4-5 KRTAP4-6 KRTAP4-7 KRTAP4-8 KRTAP4-9 KRTAP9-1 KRTAP9-2 KRTAP9-3 KRTAP9-4 KRTAP9-6 KRTAP9-7 KRTAP9-8 KRTAP9-9 LGALS3BP LIMD2 LLGL2 LMTK1 LPO LRRC37A LRRC37A2 LRRC37A3 LRRC45 LRRC46 LRRC59 LSM12 LUC7L3 MAFG MAP2K6 MAP3K14 MAP3K3 MAPT MBTD1 MCRIP1 MED13 MED24 MEIOC MEOX1 METRNL METTL23 METTL2A MFSD11 MGAT5B MIF4GD MKS1 MLX MMD MPO MPP2 MPP3 MRC2 MRPL10 MRPL12 MRPL27 MRPL38 MRPL58 MRPS23 MRPS7 MSI2 MSL1 MTMR4 MTNAP1 MXRA7 MYADML2 MYCBPAP MYL4 MYO15B NACA2 NAGLU NAGS NARF NAT9 NBR1 NDUFAF8 NFE2L1 NGFR NHERF1 NKIRAS2 NME1 NME1-NME2 NME2 NMT1 NOG NOL11 NOTUM NPB NPEPPS NPLOC4 NPTX1 NR1D1 NSF NT5C NT5C3B NUP85 NXPH3 OGFOD3 OR4D1 OR4D2 OSBPL7 OTOP2 OTOP3 OXLD1 P3H4 P4HB PCTP PCYT2 PDE6G PDK2 PGS1 PHB1 PHOSPHO1 PITPNC1 PLCD3 PLEKHH3 PLEKHM1 PNPO POLG2 PPM1D PPM1E PPP1R27 PPP1R9B PPY PRAC1 PRAC2 PRCD PRKAR1A PRKCA PRPSAP1 PRR11 PRR15L PRR29 PSMC3IP PSMC5 PSMD12 PSMD3 PSME3 PTRH2 PVALEF PYCR1 PYY QRICH2 QTGAL RAB37 RAB40B RAB5C RAC3 RAD51C RAMP2 RAPGEFL1 RARA RBFOX3 RECQL5 RETREG3 RFNG RGS9 RHBDF2 RND2 RNF157 RNF213 RNF43 RNFT1 RPL27 RPL38 RPRML RPS6KB1 RPTOR RSAD1 RUNDC1 RUNDC3A SAMD14 SAP30BP SCN4A SCPEP1 SCRN2 SDK2 SEC14L1 SECTM1 SEPTIN4 SGCA SGSH SIRT7 SKA2 SKAP1 SLC16A3 SLC16A5 SLC16A6 SLC25A19 SLC25A39 SLC26A11 SLC35B1 SLC38A10 SLC38A12 SLC39A11 SLC4A1 SMARCD2 SMARCE1 SMG8 SMIM5 SMURF2 SNF8 SNX11 SOCS3 SOST SOX9 SP2 SP6 SPAG9 SPATA20 SPATA32 SPHK1 SPOP SRP68 SRSF1 SRSF2 SSTR2 ST6GALNAC1 ST6GALNAC2 STAT3 STAT5A STAT5B STH STRADA STXBP4 SUMO2 SUPT4H1 SYNGR2 TAC4 TACO1 TANC2 TBC1D16 TBCD TBKBP1 TBX2 TBX21 TBX4 TEN1 TEPSIN TEX14 TEX19 TEX2 THRA TIMP2 TK1 TLK2 TMC6 TMC8 TMEM100 TMEM101 TMEM106A TMEM235 TMEM92 TMEM94 TMUB2 TNRC6C TNS4 TOB1 TOM1L1 TOP2A TRIM25 TRIM37 TRIM47 TRIM65 TSEN54 TSPAN10 TSPOAP1 TTLL6 TTYH2 TUBD1 TUBG1 TUBG2 UBALD2 UBE2O UBE2Z UBTF UNC13D UNK USH1G USP32 USP36 UTP18 UTS2R VAT1 VCF1 VEZF1 VMP1 VPS25 WBP2 WDR45B WFIKKN2 WIPF2 WIPI1 WNK4 WNT3 WNT9B XYLT2 YPEL2 ZACN ZNF385C ZNF652 ZNF750
